Gene lists read by software from the paper's tables and supplementary files (Rummagene). Names were converted to human gene symbols, whatever the organism studied; row order is not kept.

Genes (32): MASP1, CFH, FCN1, C1QB, C1RL, C3AR1, MASP2, FCN3, CFP, C3, C1R, C2, C8B, C1QA, CR1, C4A, C7, C8G, C4BPA, C4B, C4BPB, C9, C5AR1, C8A, C6, C5, C5AR2, CRP, CFB, C1S, CFD, MBL2
Column: 13046_2024_3047_MOESM2_ESM.docx-0-genes

Paper: PMC11067213
